Paper: PMC11066897
Gene lists read by software from the paper's tables and supplementary files (Rummagene). Names were converted to human gene symbols, whatever the organism studied; row order is not kept.

Column: supplementary_material_bbae207.pdf-5-Unnamed_0
Genes (10): CCNB2, COL11A1, DNAJB1, E2F2, EGR1, GPC1, HSPA8, IKZF1, LYN, PCNA

Column: supplementary_material_bbae207.pdf-6-Unnamed_0
Genes (11): CANT1, CCNA2, CDC20, CDC25B, CRK, KEAP1, KIF20A, SMC4, TIMM9, TOP2A, TXLNA
